Paper: PMC9646482 (part 2 of 2)
Gene lists read by software from the paper's tables and supplementary files (Rummagene). Names were converted to human gene symbols, whatever the organism studied; row order is not kept.

Column: mmc16.xlsx-ST16B_AA-specific-Unnamed_2
Genes (12): ACE AIF1 AMY2B B4GALT6 CD248 F10 F7 GCDH LILRB3 LRP8 LY75 SERPINF1

Column: mmc16.xlsx-ST16C_EA-specific-Unnamed_2
Genes (72): ADH6 APOC3 APOH APOL3 C2 CCL19 CD109 CD68 CHST15 CLIC4 COLEC11 CPA4 CPNE1 DAPP1 DEF6 ECM1 ENTPD6 EPHA2 ERAP1 ERBB3 F11 F2 F5 FCN2 FGG GBP1 GP6 IL17RA IL1RN IL2RB IL6R IL7R INHBC IRAG1 ISLR2 KLKB1 LAMC2 LILRB2 LILRB3 LILRB5 LMAN2 LRP4 LRRC32 MANBA MAPK3 MAPRE1 MAX MDGA1 MDGA2 MYOC NAXE PILRA PLCG2 PLEK PLG PPIC PROS1 PTK7 RAB21 RSPO1 SNUPN SPINK7 TAPBP TFPI TFPI2 TLR1 TNFRSF6B TNFSF12 TNFSF15 TXNDC5 VWA1 XPNPEP1

Column: mmc3.xlsx-ST2A_pQTL-ARIC-AFR-Unnamed_13
Caption: Of these proteins, 1,076 of them had instruments in both ancestries (Tables S1 and **S2**)  Table S2. African pQTLs selected as genetic instruments for the discovery proteome-wide Mendelian randomization and data processing summary, related to STAR Methods
Genes (1270): A1BG A4GALT AARS1 AASDHPPT ABHD10 ABO ACADVL ACAT2 ACE ACOT13 ACP1 ACP5 ACP6 ACVRL1 ACY1 ACYP2 ADA2 ADAM22 ADAM23 ADAMTS13 ADAMTS5 ADGRE2 ADGRF5 ADH1A ADH1B ADH1C ADH4 ADH5 ADH6 ADH7 ADIPOQ ADPRS ADSS1 AFM AGFG1 AGRN AGRP AGT AHSG AIDA AIF1 AIF1L AIP AK1 AKR1A1 AKR1B1 AKR1C4 AKR7A2 AKR7A3 ALAD ALCAM ALDH1A1 ALDH3A1 ALDOC ALKBH3 ALPG ALPP AMIGO2 AMY1A AMY2A AMY2B ANG ANGPT1 ANGPTL1 ANGPTL3 ANTXR2 ANXA1 ANXA11 ANXA2 ANXA4 AOC1 AP1G2 APLP2 APOA4 APOA5 APOB APOBEC3G APOC1 APOE APOF APOH APOL1 APOL3 APOM APP APRT ARFIP1 ARHGAP25 ARHGAP45 ARHGDIB ARHGEF25 ARL3 ARRB1 ARSB ARSK ART3 ART4 AS3MT ASAH2 ASGR1 ASIP ASPH ASPN ASRGL1 ATOX1 ATP1B2 ATRN ATXN3 AZGP1 B3GAT3 B3GLCT B3GNT2 B3GNT8 B4GALT1 B4GALT2 B4GALT6 BAG1 BCAN BCHE BDH2 BDNF BLVRA BMP1 BMP10 BMPER BOC BOLA1 BPI BPIFA2 BPIFB1 BPNT1 BPNT2 BST1 BTC BTD BTN3A3 BTNL8 C11orf68 C1QC C1QL1 C1QTNF5 C1QTNF9 C1orf56 C2 C4BPA C5 C6 C7 C8G C9 CA1 CA10 CA11 CA13 CA3 CA6 CAB39 CACNA2D3 CACYBP CADM1 CADM2 CALCOCO2 CAMP CAPG CAPN2 CAPN3 CAPZA1 CARD9 CARS1 CASP3 CAT CBL CBLN1 CBLN4 CBR1 CBR3 CCDC126 CCDC134 CCL11 CCL14 CCL15 CCL16 CCL17 CCL18 CCL21 CCL22 CCL23 CCL25 CCL27 CCL3 CCL3L1 CCL5 CCL7 CCL8 CCN4 CCN5 CCT8 CD109 CD14 CD177 CD200 CD209 CD244 CD248 CD274 CD300A CD300C CD33 CD36 CD46 CD48 CD55 CD58 CD59 CD5L CD68 CD86 CD8A CD93 CDCP1 CDH17 CDHR5 CDKN2D CDNF CDON CEL CELA2A CFB CFD CFH CFHR1 CFHR2 CFHR4 CFHR5 CFI CHAD CHI3L1 CHIT1 CHKB CHL1 CHMP2B CHRD CHST11 CHST12 CHST4 CHST9 CILP2 CKMT1A CLEC11A CLEC12A CLEC1B CLEC3B CLEC4G CLIC4 CLIC5 CLMP CLN5 CLPS CLSTN1 CLSTN2 CLU CMPK1 CNDP1 CNN1 CNP CNPY3 CNRIP1 CNTFR CNTN1 CNTN2 CNTN4 CNTN5 CNTNAP2 COCH COL11A2 COL15A1 COL18A1 COL2A1 COL3A1 COL6A1 COL6A2 COL6A3 COLEC11 COLEC12 COLGALT1 COMP CPA4 CPB1 CPB2 CPM CPN2 CPNE1 CPOX CPQ CPXM1 CR1 CRABP2 CRAT CREB3L4 CRELD1 CRHBP CRIM1 CRIPTO CRISP2 CRK CROT CRP CRTAC1 CRTAM CRYZ CSF1R CSF2RB CSK CST1 CST2 CST3 CST4 CST5 CST6 CST7 CTRB1 CTRB2 CTSB CTSE CTSF CTSH CTSO CTSS CTSV CTSZ CXCL1 CXCL11 CXCL12 CXCL16 CXCL6 CYB5D2 CYB5R2 DAPP1 DARS1 DARS2 DBI DCLK1 DCN DCTPP1 DCXR DDC DDX19A DDX19B DECR2 DEF6 DEFB1 DKK1 DKK3 DLK1 DLK2 DLL1 DNAJA4 DNAJB11 DNAJB12 DNAJC10 DNAJC30 DNASE2B DNER DOK2 DPEP1 DPEP2 DPP7 DPT DPY30 DSC2 DSG2 DTD1 DTD2 DTYMK DUSP28 DUSP3 DUT DYNLL2 EBI3 ECI2 ECM1 EDAR EDIL3 EFEMP1 EFNA5 EGF EGFR EHMT2 EIF1AD EIF2B1 EIF4H EIF5A ELANE EMILIN3 ENG ENGASE ENO2 ENO3 ENPEP ENPP2 ENPP5 ENPP7 ENTPD1 ENTPD5 ENTPD6 EPHA1 EPHA10 EPHA2 EPHA4 EPHA5 EPHB1 EPHB2 EPHB4 EPHB6 ERAP1 ERAP2 ERN1 ESAM ESD EVL F10 F11 F13B F5 F7 FABP1 FABP2 FAH FAHD1 FAIM FAM151A FAM177A1 FAM20A FAM20B FAM3B FAM3D FAP FAS FASN FBLN1 FBP1 FCER2 FCGR2A FCGR2B FCGR3A FCGR3B FCN1 FCN2 FCN3 FCRL1 FCRL3 FCRL4 FCRL6 FCRLB FER FETUB FGF7 FGFBP3 FGFR1 FGG FGL1 FHIT FIS1 FJX1 FKBP1B FKBP7 FLRT2 FLRT3 FMOD FN1 FOLR2 FOLR3 FRZB FSTL1 FUT3 FUT5 FUT8 FYN GAA GABARAPL2 GALNT13 GALNT16 GAS1 GAS6 GATM GBP1 GC GCA GCDH GCLM GDF15 GDI2 GFRA1 GFRA2 GFRAL GGA1 GGH GHR GLCE GLIPR2 GLTPD2 GM2A GMFG GMPR GMPR2 GNGT2 GNLY GNMT GNPNAT1 GNPTG GNS GOLM1 GOLM2 GP1BA GP5 GP6 GPC1 GPC5 GPC6 GPD1 GPNMB GPX7 GRAMD1C GREM1 GREM2 GRHPR GRN GSN GSR GSS GSTA1 GSTK1 GSTM1 GSTM3 GSTM4 GSTO1 GSTP1 GSTZ1 GUK1 GUSB GXYLT1 GZMK H6PD HADH HAGH HAPLN4 HARS1 HAVCR1 HAVCR2 HBZ HDGF HDHD2 HEBP1 HEXB HEXIM1 HGFAC HIBCH HK2 HLA-DQA2 HNRNPAB HP HPCAL1 HPGDS HRAS HRG HS3ST3B1 HS6ST1 HS6ST3 HSP90B1 HSPB1 HSPB6 HSPG2 HTATIP2 HTN3 HTRA1 HTRA2 HYAL1 ICAM1 ICAM4 ICAM5 ICOSLG IDH1 IDI2 IDUA IFI16 IFNAR1 IFNLR1 IGDCC4 IGF1R IGF2R IGFALS IGFBP1 IGFBP3 IGFBP6 IGFBP7 IGFLR1 IGLL1 IGLON5 IGSF3 IL11RA IL12B IL15RA IL16 IL17RA IL17RB IL17RD IL18BP IL18R1 IL18RAP IL1R1 IL1R2 IL1RAP IL1RN IL20RA IL22RA2 IL23R IL27RA IL33R IL36R IL5RA IL6R IL6ST INHBB INHBC INPP5B INSR IRAK4 IRF3 ISG15 ISLR2 ISOC1 IST1 ITIH1 ITIH2 ITIH3 ITIH4 ITIH5 ITLN1 ITPA IVD JTB KDR KIAA1549L KIFBP KIR2DL3 KIR2DL4 KIRREL2 KL KLB KLK10 KLK11 KLK13 KLK14 KLK7 KLK8 KLKB1 KNG1 KREMEN1 KYNU LAG3 LAMC2 LANCL1 LANCL2 LAP3 LAYN LBP LCN2 LCT LDHA LDHB LDLRAP1 LEAP2 LECT2 LEFTY2 LEPR LGALS2 LGALS3 LGALS3BP LGALS4 LGALS9 LGALSL LGMN LHB LIFR LILRA2 LILRA4 LILRA5 LILRA6 LILRB1 LILRB2 LILRB3 LILRB5 LINGO1 LIPN LOXL3 LPO LRIG1 LRIG3 LRP10 LRP11 LRP4 LRP8 LRRC15 LRRC32 LRRC4C LRRTM2 LRTM1 LSAMP LUM LY75 LY86 LY9 LZIC MAN1A2 MAN1C1 MAN2B2 MANBA MANEA MANSC1 MANSC4 MAPK12 MAPK3 MAPK9 MAPKAPK2 MAPKAPK3 MAPRE1 MAPRE2 MARCKSL1 MATN2 MATN3 MATN4 MAX MBL2 MDGA1 MDGA2 MDH2 MDK MESD MET METTL24 MFAP2 MFAP4 MFGE8 MGAT4B MGP MIA MICA MICB MIF MINPP1 MLN MMAB MMP1 MMP10 MMP12 MMP19 MMP2 MMP7 MMP9 MOB1B MOG MPO MRC1 MRC2 MSMB MSR1 MST1 MTHFD1 MTHFS MTHFSD MX1 MXRA7 MXRA8 MYOC NAAA NAE1 NAGK NAGLU NAGPA NANS NAP1L4 NAPA NAPG NAXE NBL1 NCAM1 NCAM2 NCF1 NCK2 NCR3 NDRG3 NEGR1 NELL1 NEO1 NEU1 NFASC NID1 NID2 NIT2 NLGN1 NME2 NME4 NOTCH1 NOTCH3 NOTUM NPL NPNT NPPA NPTX1 NPTX2 NPTXR NPW NQO1 NQO2 NRCAM NRP1 NRP2 NSFL1C NT5C NT5C2 NT5C3A NT5E NT5M NTM NTN1 NTN4 NTNG1 NTRK2 NTRK3 NUCB1 NUDC NUDCD3 NUDT2 NUDT9 OAF OBP2B OGN OLA1 OLFM1 OLFM2 OLFML3 OMD OPCML OSMR OSTM1 OXT PAFAH1B3 PAFAH2 PAK4 PAM PARK7 PCBD1 PCDH9 PCNP PCOLCE PCOLCE2 PCSK1 PCSK7 PCSK9 PCYOX1 PDCD1LG2 PDCD5 PDCD6 PDCD6IP PDE5A PDGFA PDGFD PDGFRA PDGFRB PDGFRL PDHX PDIA5 PDIA6 PDLIM1 PDXK PEAR1 PEBP1 PENK PF4 PGAM2 PGD PGLS PGLYRP1 PGLYRP2 PGLYRP3 PGM1 PHPT1 PI3 PIGR PILRA PIP PIP4K2A PKDCC PKM PLA2G12B PLA2G2A PLA2G7 PLA2R1 PLAU PLAUR PLD3 PLEK PLEKHA7 PLG PLOD3 PLTP PLXNA1 PLXNA4 PLXNB2 PLXNC1 PLXND1 PMEL PMM2 PMVK PNKP PNLIPRP1 PNLIPRP2 PNP POFUT1 POFUT3 POGLUT1 POGLUT3 POMGNT2 POSTN PPBP PPCS PPIA PPIC PPID PPIE PPIH PPM1A PPME1 PPP2R5A PPT1 PRCP PRDX1 PRDX3 PRDX6 PREP PRG3 PRKCA PRKCB PROC PROK2 PROS1 PRPSAP2 PRSS2 PRSS22 PRSS3 PRSS57 PRTN3 PSAP PSAT1 PSG3 PSG4 PSG5 PSG9 PSMB1 PSMB4 PSMD9 PSME2 PTGDS PTGFRN PTGR1 PTK7 PTN PTPRJ PTPRU PXDN PXYLP1 PYGL PYY QDPR QPCT QPCTL RAB1A RAB21 RAB6B RAC1 RAD23B RANBP3 RARRES1 RARRES2 RBP4 RBP7 RDX RECQL REG1A REG1B REG3A REG3G REG4 RET RETN RFK RGMA RGMB RHOC RMDN1 RNASE1 RNASE2 RNASE3 RNASE4 RNASE6 RNASET2 RNPEP ROBO1 ROR1 ROR2 RPE RPIA RPN1 RSPO1 RSPO3 RTN4R RTP4 S100A2 S100A4 S100A6 S100A7 S100A9 SAA1 SAA2 SAA4 SAR1A SAT2 SBDS SCARA5 SCARF1 SCARF2 SCG3 SCGN SCO2 SCUBE1 SDF2 SECTM1 SELENOW SELL SELP SELPLG SEMA3E SEMA3G SEMA4A SEMA4D SEMA5A SEMA6A SEMA6B SEMA7A SERPINA1 SERPINA10 SERPINA11 SERPINA12 SERPINA3 SERPINA4 SERPINA5 SERPINA9 SERPINB1 SERPINB13 SERPINB8 SERPINC1 SERPIND1 SERPINE1 SERPINE2 SERPINF1 SERPINF2 SERPING1 SERPINH1 SEZ6L SFRP1 SFRP4 SFTPB SFTPD SH3BGRL2 SH3BGRL3 SH3GLB2 SHANK3 SHBG SHH SHMT1 SHMT2 SIAE SIGLEC12 SIGLEC14 SIGLEC15 SIGLEC5 SIGLEC6 SIGLEC7 SIGLEC9 SIRPA SIRPB1 SIRPG SLAMF6 SLAMF7 SLIT2 SLITRK3 SLITRK5 SLITRK6 SLPI SMAP1 SMOC1 SMOC2 SMPD1 SNCA SNTB1 SNUPN SNX8 SOD3 SORD SPARC SPARCL1 SPATA20 SPHK1 SPINK2 SPINK4 SPINK5 SPINK6 SPINK7 SPINK9 SPINT1 SPINT2 SPINT3 SPOCK2 SPOCK3 SPON1 SPON2 SPP1 SRA1 SRGN SRI SRL ST13 ST3GAL1 ST3GAL6 ST6GALNAC6 ST8SIA6 STAMBP STARD5 STAT3 STC1 STX8 SUGT1 SULT1A3 SUMO2 SVEP1 SWAP70 SYK TAC1 TACO1 TAFA5 TAGLN2 TAPBP TAPBPL TARS1 TAX1BP3 TBC1D5 TBCB TBCE TCEA1 TCEA2 TCN1 TCN2 TEC TEK TESC TF TFF1 TFF2 TFPI2 TGFB3 TGFBI TGFBR3 TGM2 THBS2 THBS4 THG1L THSD1 TIE1 TIMD4 TIMP3 TIMP4 TINAGL1 TIRAP TLR1 TLR3 TMEFF1 TMEM106B TMEM132A TMEM132B TMEM132C TMEM132D TMEM190 TNC TNFAIP3 TNFAIP6 TNFAIP8 TNFRSF10D TNFRSF11B TNFRSF17 TNFRSF1A TNFRSF1B TNFRSF21 TNFSF12 TNFSF15 TNFSF8 TNXB TP53I3 TPI1 TPP1 TPSAB1 TPSB2 TPST1 TPST2 TPT1 TREM1 TREM2 TREML2 TRIL TRIP10 TSG101 TSSC4 TSTD1 TWSG1 TXNDC12 TXNDC15 TXNDC5 TXNL4B TYMP UBASH3B UBE2I UBE2N UCMA UGDH UGT1A1 UGT1A6 UNC45A UNC5B UNC5C UNC5D UPP1 UROD UROS USP15 USP8 UXS1 VASP VCAM1 VEGFA VIT VNN2 VOPP1 VPS26A VPS4A VSIR VWA1 VWA2 VWC2 WARS1 WFDC1 WFIKKN1 WFIKKN2 XPNPEP1 XRCC4 XXYLT1 YWHAB YWHAG YWHAH ZFAND1 ZG16 ZYX

Column: mmc15.xlsx-ST15A_EA-specific-pQTLs-Unnamed_15
Caption: remaining 102 proteins had only non-shared pQTLs in the regions (situation 1; Figure 3C; **Tables S15**)  Table S15. European/African-specific pQTLs identified in the shared protein regions, related to STAR Methods
Genes (928): A1BG A4GALT AASDHPPT ABO ACE ACOT13 ACP1 ACP5 ACP6 ACVRL1 ACY1 ACYP2 ADA2 ADAM22 ADAM23 ADAMTS13 ADAMTS5 ADGRE2 ADGRF5 ADH1A ADH1C ADH5 ADH6 ADH7 ADIPOQ ADSS1 AFM AGRN AGRP AGT AHSG AIDA AIF1 AIF1L AK1 AKR1A1 AKR1B1 AKR1C4 AKR7A2 AKR7A3 ALAD ALCAM ALDH3A1 ALDOC ALPG ALPP AMIGO2 AMY1A AMY2A AMY2B ANG ANGPTL1 ANGPTL3 ANTXR2 ANXA1 ANXA11 ANXA2 AOC1 AP1G2 APOA4 APOBEC3G APOC1 APOF APOH APOL3 APP APRT ARHGAP25 ARL3 ARRB1 ARSK ART3 ASAH2 ASGR1 ASIP ASPH ASPN ATP1B2 ATRN ATXN3 B3GAT3 B3GNT2 B4GALT1 B4GALT2 B4GALT6 BCHE BDH2 BLVRA BMP1 BMPER BOC BPI BPIFB1 BPNT1 BPNT2 BST1 BTD BTN3A3 C11orf68 C1QC C1QL1 C1QTNF5 C1QTNF9 C2 C4BPA C5 C6 C7 C9 CA1 CA10 CA11 CA3 CA6 CACNA2D3 CADM1 CADM2 CALCOCO2 CAMP CAPG CAPN2 CARS1 CASP3 CAT CBL CBLN4 CBR1 CBR3 CCL14 CCL15 CCL16 CCL17 CCL18 CCL21 CCL22 CCL23 CCL25 CCL3 CCL3L1 CCL5 CCL7 CCL8 CCN4 CCN5 CD109 CD14 CD177 CD200 CD209 CD248 CD274 CD300A CD300C CD33 CD36 CD46 CD48 CD55 CD59 CD5L CD68 CD8A CDCP1 CDH17 CDHR5 CDNF CDON CEL CFB CFD CFH CFHR1 CFHR2 CFHR4 CFHR5 CFI CHAD CHI3L1 CHIT1 CHKB CHL1 CHST11 CHST12 CHST4 CHST9 CILP2 CLEC11A CLEC12A CLEC1B CLEC3B CLEC4G CLIC4 CLIC5 CLMP CLPS CLSTN1 CLSTN2 CMPK1 CNDP1 CNRIP1 CNTFR CNTN1 CNTN2 CNTN4 CNTN5 CNTNAP2 COCH COL11A2 COL15A1 COL18A1 COL6A1 COL6A2 COL6A3 COLEC11 COLEC12 COLGALT1 COMP CPA4 CPB2 CPM CPN2 CPNE1 CPOX CPQ CPXM1 CR1 CRELD1 CRHBP CRIPTO CRISP2 CRK CROT CRP CRTAC1 CRYZ CSF1R CSK CST2 CST3 CST4 CST5 CST7 CTRB1 CTRB2 CTSB CTSE CTSO CTSV CTSZ CXCL1 CXCL11 CXCL12 CXCL16 CXCL6 CYB5D2 CYB5R2 DAPP1 DARS1 DARS2 DBI DCN DDX19A DDX19B DEF6 DEFB1 DKK1 DKK3 DLK1 DLL1 DNAJA4 DNAJB11 DNAJC10 DNER DOK2 DPEP1 DPP7 DPT DPY30 DSC2 DSG2 DTD2 DTYMK DUSP28 DYNLL2 ECM1 EDAR EFEMP1 EFNA5 EGF EGFR ELANE EMILIN3 ENG ENGASE ENO3 ENPEP ENPP5 ENPP7 ENTPD5 ENTPD6 EPHA1 EPHA10 EPHA2 EPHA4 EPHA5 EPHB1 EPHB2 EPHB4 EPHB6 ERAP1 ERAP2 ESAM ESD EVL F10 F11 F13B F5 F7 FABP2 FAH FAHD1 FAM151A FAM177A1 FAM20A FAM3B FAM3D FAS FBLN1 FBP1 FCER2 FCGR2B FCGR3A FCGR3B FCN1 FCN2 FCN3 FCRL1 FCRL3 FCRL4 FCRL6 FCRLB FER FETUB FGF7 FGFBP3 FGG FGL1 FHIT FJX1 FLRT2 FLRT3 FMOD FN1 FOLR2 FOLR3 FRZB FSTL1 FUT5 FUT8 GAA GABARAPL2 GALNT16 GAS1 GBP1 GC GCLM GDF15 GDI2 GFRA1 GFRA2 GFRAL GGH GHR GLIPR2 GLTPD2 GM2A GMFG GMPR GMPR2 GNLY GNPNAT1 GNPTG GOLM1 GP1BA GP6 GPC1 GPC5 GPD1 GPNMB GRAMD1C GREM2 GRHPR GSN GSS GSTM1 GSTM3 GSTM4 GSTO1 GSTP1 GSTZ1 GUSB GXYLT1 GZMK H6PD HADH HAGH HARS1 HAVCR1 HAVCR2 HBZ HDHD2 HEBP1 HEXB HGFAC HIBCH HK2 HLA-DQA2 HP HPGDS HRG HS3ST3B1 HS6ST1 HSP90B1 HSPB1 HSPG2 HTN3 HTRA1 HYAL1 ICAM1 ICAM4 ICAM5 ICOSLG IDH1 IDI2 IDUA IFNAR1 IFNLR1 IGDCC4 IGF1R IGF2R IGFBP3 IGFBP7 IGFLR1 IGLL1 IGLON5 IGSF3 IL11RA IL12B IL15RA IL16 IL17RA IL18R1 IL1R1 IL1R2 IL1RAP IL1RN IL20RA IL22RA2 IL23R IL27RA IL33R IL36R IL5RA IL6R IL6ST INPP5B ISLR2 ITIH1 ITIH2 ITIH3 ITIH4 ITIH5 ITLN1 ITPA KDR KIAA1549L KIFBP KIR2DL3 KIR2DL4 KIRREL2 KL KLB KLK10 KLK11 KLK13 KLK14 KLK7 KLK8 KLKB1 KNG1 KREMEN1 KYNU LAG3 LAMC2 LANCL1 LAP3 LAYN LBP LCT LDHA LDLRAP1 LECT2 LEFTY2 LGALS2 LGALS3 LGALS3BP LGALS4 LGALS9 LGALSL LGMN LIFR LILRA2 LILRA4 LILRA5 LILRA6 LILRB1 LILRB2 LILRB3 LILRB5 LINGO1 LIPN LRIG1 LRIG3 LRP11 LRP4 LRP8 LRRC15 LRRC32 LRRC4C LSAMP LUM LY75 LY9 MAN1A2 MAN1C1 MAN2B2 MANBA MANEA MANSC4 MAPK12 MAPK3 MAPRE1 MATN2 MATN3 MATN4 MBL2 MDGA1 MDGA2 MDH2 MET METTL24 MFAP4 MGAT4B MGP MIA MICA MICB MINPP1 MLN MMAB MMP1 MMP10 MMP12 MMP19 MMP2 MMP7 MPO MRC1 MRC2 MSMB MSR1 MST1 MTHFD1 MTHFS MTHFSD MX1 MXRA7 MYOC NAAA NAGK NAGLU NAGPA NANS NAP1L4 NAPA NAPG NAXE NBL1 NCAM1 NCAM2 NCF1 NCK2 NCR3 NEGR1 NELL1 NEO1 NFASC NID1 NID2 NIT2 NLGN1 NME2 NME4 NOTCH1 NOTCH3 NPL NPNT NPTX1 NPTXR NPW NQO1 NQO2 NRCAM NRP1 NRP2 NSFL1C NT5C NT5C3A NT5E NTM NTN1 NTN4 NTNG1 NTRK2 NTRK3 NUCB1 NUDT2 NUDT9 OAF OBP2B OLFM1 OLFM2 OXT PAK4 PAM PARK7 PCDH9 PCOLCE PCOLCE2 PCSK1 PCSK7 PCSK9 PCYOX1 PDCD5 PDCD6 PDCD6IP PDE5A PDGFD PDGFRB PDGFRL PDHX PDIA5 PDLIM1 PDXK PEAR1 PEBP1 PENK PF4 PGLS PGLYRP1 PGLYRP3 PHPT1 PILRA PIP4K2A PKDCC PLA2G2A PLA2G7 PLA2R1 PLAU PLAUR PLEK PLG PLOD3 PLTP PLXNA1 PLXNA4 PLXNB2 PLXNC1 PLXND1 PMM2 PNKP PNLIPRP1 PNLIPRP2 PNP POFUT3 POGLUT1 POGLUT3 POSTN PPCS PPIC PPID PPIE PPM1A PPME1 PPP2R5A PPT1 PRCP PRDX1 PRDX6 PREP PRKCA PRKCB PROC PROK2 PROS1 PRSS2 PRSS22 PRSS57 PRTN3 PSG3 PSG4 PSME2 PTGFRN PTGR1 PTK7 PTN PTPRJ PTPRU PXDN PYGL QDPR QPCT QPCTL RAB21 RAB6B RAC1 RARRES1 RARRES2 RBP7 RDX RECQL REG1A REG1B REG3A REG3G REG4 RET RETN RGMA RGMB RHOC RMDN1 RNASE1 RNASE3 RNASE4 RNASE6 RNASET2 RNPEP ROBO1 ROR1 ROR2 RPIA RSPO1 RSPO3 RTN4R S100A4 S100A6 S100A7 SAA1 SAA4 SBDS SCARA5 SCARF1 SCARF2 SCG3 SCUBE1 SELENOW SELL SELPLG SEMA3E SEMA3G SEMA4A SEMA4D SEMA5A SEMA6A SEMA6B SEMA7A SERPINA1 SERPINA10 SERPINA11 SERPINA12 SERPINA3 SERPINA4 SERPINA5 SERPINA9 SERPINB1 SERPINB13 SERPINB8 SERPINE1 SERPINE2 SERPINF1 SERPINF2 SERPING1 SERPINH1 SEZ6L SFRP1 SFRP4 SFTPB SFTPD SH3BGRL2 SH3BGRL3 SH3GLB2 SHBG SHH SHMT1 SIGLEC12 SIGLEC14 SIGLEC5 SIGLEC6 SIGLEC7 SIRPB1 SLAMF6 SLAMF7 SLIT2 SLITRK3 SLITRK5 SLITRK6 SLPI SMOC1 SMOC2 SMPD1 SNX8 SOD3 SORD SPARC SPARCL1 SPATA20 SPHK1 SPINK4 SPINK5 SPINK6 SPINK7 SPINT1 SPINT2 SPOCK3 SPON1 SPON2 SPP1 SRA1 SRGN SRL ST3GAL1 ST3GAL6 ST6GALNAC6 ST8SIA6 STARD5 STX8 SVEP1 TAFA5 TAGLN2 TAPBP TAPBPL TARS1 TAX1BP3 TBCB TBCE TCEA1 TCN1 TCN2 TEK TESC TFF1 TFF2 TFPI2 TGFBI TGFBR3 THBS2 THBS4 THG1L THSD1 TIMP3 TIMP4 TINAGL1 TIRAP TLR3 TMEFF1 TMEM132A TMEM132B TMEM132C TMEM132D TMEM190 TNC TNFAIP6 TNFAIP8 TNFRSF11B TNFRSF17 TNFRSF1B TNFRSF21 TNFSF12 TNFSF15 TNXB TP53I3 TPI1 TPP1 TPSAB1 TPSB2 TPST2 TPT1 TREM1 TREM2 TREML2 TRIL TRIP10 TXNDC12 TXNDC5 TXNL4B TYMP UBASH3B UCMA UGT1A6 UNC45A UNC5B UNC5C UNC5D UXS1 VIT VNN2 VOPP1 VSIR VWA1 VWA2 VWC2 WFDC1 WFIKKN2 XXYLT1 YWHAB ZFAND1

Column: mmc15.xlsx-ST15B_AA-specific-pQTLs-Unnamed_13
Genes (763): A1BG A4GALT ABO ACE ACOT13 ACP1 ACP6 ACY1 ACYP2 ADA2 ADAM23 ADAMTS13 ADGRE2 ADH1A ADH7 ADPRS ADSS1 AFM AGRN AGT AHSG AIF1L AK1 AKR1A1 AKR1B1 AKR1C4 AKR7A2 AKR7A3 ALAD ALCAM ALDH3A1 ALDOC ALPP AMIGO2 AMY1A AMY2A AMY2B ANG ANGPTL1 ANTXR2 ANXA1 ANXA2 ANXA4 AOC1 AP1G2 APLP2 APOA4 APOBEC3G APOC1 APOF APOL1 APOL3 APRT ARHGAP45 ARL3 ARRB1 ARSK ART3 ART4 ASAH2 ASGR1 ASPH ASPN ATRN B4GALT2 B4GALT6 BCAN BCHE BDH2 BLVRA BMP1 BOLA1 BPIFB1 BPNT1 BST1 BTD BTN3A3 C11orf68 C1QC C1QL1 C1QTNF9 C2 C5 C6 C7 C9 CA1 CA11 CA13 CA3 CA6 CACNA2D3 CADM1 CADM2 CAMP CAPG CAPN2 CARS1 CASP3 CBL CBLN4 CBR3 CCDC126 CCL15 CCL16 CCL22 CCL23 CCL25 CCL3L1 CCL8 CCN4 CCN5 CD109 CD14 CD177 CD200 CD209 CD248 CD300A CD33 CD36 CD46 CD48 CD55 CDHR5 CDON CEL CFB CFD CFH CFHR1 CFHR2 CFHR4 CFHR5 CFI CHAD CHI3L1 CHIT1 CHKB CHL1 CHST11 CHST12 CHST4 CLEC11A CLEC12A CLEC1B CLEC3B CLIC4 CLMP CLPS CLSTN1 CLSTN2 CMPK1 CNDP1 CNRIP1 CNTN1 CNTN2 CNTN4 CNTNAP2 COCH COL15A1 COL18A1 COL6A2 COL6A3 COLEC11 COLEC12 COMP CPB2 CPM CPN2 CPNE1 CPOX CPQ CPXM1 CR1 CRABP2 CRELD1 CRHBP CRK CROT CRP CRTAC1 CRTAM CRYZ CSF1R CST2 CST3 CST4 CST5 CST7 CTRB2 CTSB CTSE CTSF CTSH CTSO CTSV CTSZ CXCL1 CXCL11 CXCL12 CXCL16 CXCL6 CYB5D2 CYB5R2 DAPP1 DARS1 DBI DCN DDX19A DDX19B DEFB1 DKK1 DKK3 DLK1 DNAJC10 DNER DOK2 DPEP1 DPEP2 DPP7 DPT DPY30 DSC2 DSG2 DTD1 DTD2 DUSP28 ECI2 EDAR EFNA5 EGF EGFR ELANE EMILIN3 ENG ENGASE ENO2 ENPEP ENPP5 ENPP7 ENTPD1 ENTPD5 ENTPD6 EPHA1 EPHA2 EPHA5 EPHB1 EPHB2 EPHB4 EPHB6 ERAP1 ERAP2 ESAM EVL F10 F11 F13B F5 F7 FAH FAHD1 FAM151A FAM20A FAM20B FAM3B FAM3D FAS FBLN1 FBP1 FCN1 FCN2 FCN3 FCRL1 FCRL3 FCRL4 FCRLB FETUB FGFBP3 FGL1 FHIT FJX1 FLRT2 FN1 FOLR2 FOLR3 FRZB FSTL1 FUT3 FUT5 GAA GALNT16 GAS1 GAS6 GBP1 GC GCA GCLM GDI2 GFRA2 GFRAL GGH GHR GLIPR2 GLTPD2 GM2A GMFG GMPR2 GNLY GNPNAT1 GNPTG GP1BA GP6 GPC1 GPC5 GPD1 GPNMB GPX7 GRAMD1C GREM2 GRHPR GRN GSN GSR GSS GSTA1 GSTM1 GSTM3 GSTM4 GSTO1 GSTP1 GUK1 GUSB GXYLT1 GZMK H6PD HADH HAGH HARS1 HAVCR2 HBZ HDHD2 HEBP1 HGFAC HIBCH HK2 HP HPGDS HS3ST3B1 HS6ST1 HSP90B1 HSPB1 HSPG2 HTATIP2 HTN3 HTRA1 HYAL1 ICAM1 ICAM4 ICAM5 ICOSLG IDH1 IDUA IFNAR1 IFNLR1 IGDCC4 IGFALS IGLL1 IGLON5 IGSF3 IL11RA IL12B IL15RA IL16 IL17RA IL18BP IL18R1 IL1R1 IL1R2 IL1RAP IL20RA IL22RA2 IL27RA IL33R IL36R IL5RA IL6R IL6ST IRF3 ISG15 ITIH1 ITIH2 ITIH3 ITIH4 ITIH5 ITLN1 ITPA KDR KIFBP KIR2DL3 KIR2DL4 KIRREL2 KL KLB KLK10 KLK11 KLK14 KLK7 KLK8 KLKB1 KREMEN1 KYNU LANCL1 LAP3 LAYN LBP LCT LDHA LDLRAP1 LECT2 LEFTY2 LEPR LGALS2 LGALS3 LGALS3BP LGALS4 LGALS9 LGALSL LGMN LIFR LILRA2 LILRA5 LILRA6 LILRB1 LILRB3 LILRB5 LINGO1 LIPN LRIG1 LRIG3 LRP11 LRP4 LRP8 LRRC32 LRRC4C LSAMP LUM LY75 LY9 MAN1A2 MAN1C1 MAN2B2 MANBA MANEA MAPK12 MAPK3 MATN2 MATN3 MATN4 MBL2 MDGA2 MDH2 MESD MET METTL24 MFAP4 MFGE8 MGAT4B MGP MIA MICA MICB MINPP1 MMAB MMP1 MMP10 MMP12 MMP19 MMP2 MMP7 MRC1 MRC2 MSMB MSR1 MST1 MTHFD1 MTHFS MX1 MXRA7 MYOC NAAA NAGLU NAGPA NANS NAPA NAPG NAXE NBL1 NCAM1 NCAM2 NCF1 NCK2 NEGR1 NELL1 NEO1 NFASC NID1 NIT2 NLGN1 NME4 NOTCH1 NOTCH3 NPL NPNT NPTX1 NPW NQO1 NQO2 NRCAM NRP2 NSFL1C NT5C NT5E NTM NTN4 NTRK2 NTRK3 NUDT9 OBP2B OLFM1 OXT PAK4 PARK7 PCDH9 PCOLCE PCOLCE2 PCSK7 PCSK9 PCYOX1 PDCD1LG2 PDCD5 PDCD6 PDE5A PDGFD PDGFRB PDGFRL PDHX PDIA5 PDXK PEAR1 PEBP1 PENK PF4 PGLS PGLYRP1 PGLYRP2 PHPT1 PIP PIP4K2A PLA2G2A PLA2G7 PLA2R1 PLAU PLAUR PLG PLOD3 PLXNA4 PLXNC1 PLXND1 PNKP PNLIPRP1 PNP POFUT1 POFUT3 POGLUT1 POGLUT3 POMGNT2 POSTN PPID PPME1 PPP2R5A PPT1 PRCP PRDX6 PRG3 PRKCA PROC PROK2 PROS1 PRSS2 PRSS57 PRTN3 PSAT1 PSG3 PSG4 PSME2 PTGFRN PTGR1 PTK7 PTN PTPRJ PTPRU PYGL QDPR QPCT QPCTL RAB21 RAB6B RAC1 RARRES1 RARRES2 RBP7 RDX RECQL REG1A REG1B REG3G REG4 RET RETN RGMB RNASE2 RNASE3 RNASE4 RNPEP ROBO1 ROR1 ROR2 RTN4R S100A4 S100A6 S100A7 SAA1 SAA2 SAA4 SCARA5 SCARF1 SCARF2 SCG3 SCUBE1 SECTM1 SELP SELPLG SEMA3E SEMA3G SEMA4A SEMA4D SEMA5A SEMA6A SEMA6B SEMA7A SERPINA10 SERPINA3 SERPINA4 SERPINB1 SERPINB13 SERPINE1 SERPINE2 SERPINF1 SERPING1 SERPINH1 SEZ6L SFRP1 SFTPB SH3BGRL2 SH3GLB2 SHANK3 SHMT1 SIGLEC14 SIGLEC15 SIGLEC5 SIGLEC6 SIGLEC7 SIGLEC9 SIRPB1 SLAMF7 SLITRK3 SLITRK6 SLPI SMOC1 SMPD1 SNUPN SNX8 SORD SPARC SPHK1 SPINK2 SPINK5 SPINK7 SPINT1 SPINT2 SPOCK2 SPON1 SPON2 SRL ST3GAL1 ST3GAL6 ST6GALNAC6 ST8SIA6 STARD5 STX8 SVEP1 SWAP70 TAFA5 TAPBP TARS1 TAX1BP3 TBCB TBCE TCEA1 TCN1 TCN2 TFF1 TFF2 TFPI2 TGFBI TGFBR3 TIMP3 TINAGL1 TIRAP TLR3 TMEFF1 TMEM132C TMEM132D TNFAIP8 TNFRSF11B TNFRSF17 TNFRSF1A TNFRSF1B TNFRSF21 TNXB TP53I3 TPI1 TPP1 TPSAB1 TPSB2 TPST2 TPT1 TREM1 TREM2 TREML2 TRIL TRIP10 TSTD1 TXNDC12 TXNDC15 TXNDC5 TXNL4B UGDH UGT1A6 UNC5B UNC5D UPP1 VIT VNN2 VOPP1 VSIR VWA1 VWA2 WFDC1 WFIKKN2 XXYLT1 ZFAND1

Column: mmc8.xlsx-ST8B_MR-AA_P-Unnamed_2
Caption: were therefore considered as candidate protein-disease pairs in the discovery analysis (Tables S7A and **S8**)  Table S8. Protein-disease associations passed FDR < 0.05/p < 0.05 and pleiotropy test in African ancestry, related to STAR Methods
Genes (318): A4GALT ACADVL ACE ACP5 ACY1 ADA2 ADH4 ADH5 AIF1 ALDH3A1 AMY1A AMY2B ANGPTL3 ANTXR2 APOA4 APOL1 APOM APRT ARFIP1 ARL3 ARSB ART3 ART4 ATRN ATXN3 B4GALT6 BCHE BMP10 BPI BPNT1 C5 C7 C8G C9 CA10 CA3 CAPG CAPN3 CARD9 CAT CBR1 CBR3 CCDC126 CCDC134 CCL14 CCL23 CCN4 CD14 CD248 CD274 CD36 CELA2A CFB CFH CFHR5 CHIT1 CKMT1A CLEC3B CLEC4G CLIC4 CLIC5 CLU CNRIP1 CNTN1 COCH COL18A1 COMP CPA4 CPM CPOX CPXM1 CR1 CRABP2 CRHBP CRISP2 CROT CRP CRYZ CST6 CST7 DCLK1 DKK1 DKK3 DLK1 DPEP2 DTD1 DTD2 DUSP28 EFEMP1 EIF1AD EIF5A ENGASE ENPP5 EPHA2 EPHA5 F10 F7 FABP2 FAM151A FAM3B FAM3D FAP FAS FBP1 FCER2 FCN1 FCRL1 FCRL4 FETUB FGL1 FIS1 FKBP1B FLRT3 FUT5 GBP1 GCA GCDH GDI2 GFRA1 GFRA2 GFRAL GGA1 GGH GHR GM2A GNPNAT1 GNPTG GNS GOLM2 GP1BA GP6 GPC1 GPNMB GREM1 GREM2 GSR GSS GZMK HAGH HAVCR1 HBZ HEBP1 HIBCH HS6ST1 HTATIP2 IDUA IGF2R IGFALS IL11RA IL17RA IL18R1 IL18RAP IL22RA2 IL33R IRF3 ISG15 KIAA1549L KLB KLK11 KLK7 KLKB1 LAP3 LAYN LDLRAP1 LEFTY2 LGALS2 LGALS3 LILRB3 LINGO1 LIPN LOXL3 LRP10 LRP11 LRP8 LRRC15 LY75 LY9 MANEA MANSC1 MAPK9 MAPKAPK3 MATN4 MESD MET METTL24 MGAT4B MGP MIA MIF MMP1 MMP19 MMP2 MTHFD1 MTHFSD MX1 MXRA7 NAP1L4 NBL1 NCF1 NCK2 NEO1 NIT2 NME2 NPTX1 NPTXR NQO1 NQO2 NRP2 NT5E NTM NTN4 NTRK3 NUDT9 OBP2B OLFML3 OPCML PAFAH1B3 PAK4 PCDH9 PCOLCE PCSK1 PDE5A PDGFRB PDLIM1 PDXK PEBP1 PGD PGLS PGLYRP2 PKDCC PKM PLA2G7 PLAUR PLOD3 PLXNC1 PNKP PNLIPRP1 PNP POMGNT2 POSTN PPIC PPID PPIH PPME1 PPP2R5A PROC PRPSAP2 PRSS22 PSG4 PTGFRN PXDN PYGL RGMB RHOC RNASE3 RNASE6 RNPEP SAT2 SCARA5 SCARF2 SEMA3E SEMA4A SEMA5A SERPINA3 SERPINA9 SERPINE2 SERPINF1 SERPINF2 SERPINH1 SEZ6L SH3BGRL3 SH3GLB2 SIAE SIRPA SLAMF7 SMOC2 SMPD1 SNTB1 SNX8 SORD SPHK1 SPINK4 SRA1 SRI ST13 ST3GAL1 SUGT1 TACO1 TARS1 TAX1BP3 TBCB TCN1 TF TFF2 TFPI2 TGFBI THSD1 TIMD4 TIMP3 TIRAP TLR3 TMEFF1 TMEM106B TNFRSF17 TNFRSF1B TNFSF8 TPI1 TPT1 TREML2 TSG101 TXNDC12 TXNL4B UBASH3B UGT1A1 UNC5D VPS4A VWA2 XPNPEP1
